Paper: PMC4325706 (part 2 of 2)
Gene lists read by software from the paper's tables and supplementary files (Rummagene). Names were converted to human gene symbols, whatever the organism studied; row order is not kept.

Column: JVI.02828-14_zjv999090080sd3.xls-Bursa-Unnamed_4
Caption: Supplemental material
Genes (2369): AAAS, AACS, AARSD1, AASDHPPT, AATF, ABCA1, ABCA12, ABCA3, ABCB1, ABCB10, ABCC1, ABCC3, ABCF2, ABHD12, ABHD17C, ABI2, ABL1, ABLIM2, ACAT1, ACAT2, ACBD7, ACO1, ACOD1, ACOT13, ACP1, ACSBG2, ACSL1, ACSS1, ACTL6A, ACTR3B, ACTR6, ACVR2A, ADA, ADAM10, ADCK2, ADH5, ADIPOQ, ADK, ADM, ADORA2B, ADPRH, ADSL, ADSS1, AFAP1, AGA, AGGF1, AGR2, AGTRAP, AHCY, AHNAK2, AICDA, AIF1L, AIMP1, AKAP1, AKAP12, AKAP13, AKAP9, AKIRIN2, AKR1A1, AKR1B1, AKR1B10, AKR1D1, AKR7A2, AKT1, ALCAM, ALDH1A3, ALDH2, ALG11, ALOX5, ALOX5AP, ALYREF, AMDHD2, AMY2A, ANAPC1, ANAPC4, ANG, ANGPT1, ANGPT2, ANGPTL1, ANKRA2, ANKRD10, ANKRD11, ANKRD17, ANKRD44, ANKRD6, ANKRD9, ANLN, ANO1, ANO5, ANP32A, ANP32B, ANP32E, ANTXR1, ANTXRL, ANXA1, ANXA11, ANXA2, ANXA5, ANXA6, ANXA7, AOAH, AP1AR, AP1S3, AP2B1, AP3S2, APAF1, APBB1IP, APLP2, APOA1, APPL2, AQP1, ARAP2, ARF4, ARGLU1, ARHGAP10, ARHGAP11A, ARHGAP12, ARHGAP15, ARHGAP19, ARHGAP24, ARHGAP31, ARHGAP45, ARHGAP6, ARHGAP8, ARHGDIB, ARHGEF6, ARID5B, ARIH1, ARL1, ARL4C, ARL5B, ARL6IP1, ARL9, ARNT, ARRDC1, ARRDC2, ARRDC3, ARSB, ART1, ASAH1, ASAP2, ASF1A, ASMTL, ASPG, ASPH, ASPM, ASS1, ATAD2, ATAD5, ATF1, ATF3, ATG10, ATIC, ATL1, ATP10A, ATP12A, ATP1B1, ATP1B3, ATP23, ATP2A3, ATP2B4, ATP5MG, ATP6AP1, ATP6V0A1, ATP6V0B, ATP6V0C, ATP6V0D2, ATP6V0E1, ATP6V1A, ATP6V1B2, ATP6V1C1, ATP6V1C2, ATP6V1E1, ATP6V1H, ATP8A1, ATR, ATRIP, ATXN10, ATXN7L1, AURKA, AVPR1B, B3GNT4, B3GNT5, B3GNT7, B4GALT1, BACE2, BACH1, BACH2, BAG1, BAG3, BAIAP2L1, BARD1, BASP1, BATF3, BAZ1B, BCAP29, BCAR1, BCAS3, BCL11A, BCL2, BCL2L14, BCL2L15, BCO1, BCOR, BDH1, BEND3, BFAR, BHLHE23, BHLHE40, BIRC2, BIRC5, BIRC6, BIVM, BLM, BLNK, BLTP1, BLVRA, BMP2, BMP5, BMS1, BOD1, BOK, BORA, BPI, BPNT1, BRCA1, BRCA2, BRI3, BRIX1, BRMS1L, BSG, BST1, BTAF1, BTBD1, BTF3, BTF3L4, BTK, BUB1, BUB1B, C11orf24, C15orf40, C19orf12, C1QA, C1QB, C1QC, C1S, C1orf116, C1orf174, C1orf198, C1orf21, C21orf91, C2CD5, C3, C3AR1, C3orf52, CA5B, CA9, CACNA1C, CADM1, CADM3, CALCA, CALCOCO2, CALD1, CALHM6, CALR, CAMP, CAPN1, CAPN3, CAPRIN1, CAPZA1, CARD11, CARD19, CARD8, CARD9, CARMIL2, CARNMT1, CARS1, CASD1, CASP1, CASP2, CASP3, CAT, CAV2, CBLN4, CBR4, CBX3, CCAR1, CCDC134, CCDC15, CCDC167, CCDC32, CCDC59, CCDC6, CCDC80, CCL1, CCL16, CCL19, CCL20, CCL4, CCL5, CCN1, CCN2, CCNA2, CCNB2, CCNB3, CCNC, CCND1, CCND3, CCNE2, CCNF, CCPG1, CCR7, CCT4, CCT7, CD163, CD164, CD200R1, CD274, CD38, CD3E, CD40, CD44, CD47, CD55, CD72, CD79B, CD80, CD81, CD83, CD86, CD8A, CD99, CDC20, CDC23, CDC25A, CDC42EP3, CDC42EP4, CDC42SE2, CDC45, CDC7, CDCA3, CDCA7L, CDCA8, CDH1, CDH11, CDH13, CDH2, CDH5, CDK14, CDK19, CDKL2, CDKN2B, CDKN3, CDR2, CDT1, CEBPB, CEBPE, CEMIP2, CENPC, CENPE, CENPF, CENPH, CENPI, CENPK, CENPL, CENPM, CENPN, CENPP, CENPQ, CENPT, CENPU, CENPW, CEP112, CEP192, CEP20, CEP55, CEP57, CEP76, CEP78, CEP95, CERT1, CETN2, CETN3, CFAP251, CFD, CFI, CGNL1, CH25H, CHAC1, CHAF1A, CHAF1B, CHCHD10, CHCHD4, CHD7, CHEK2, CHIA, CHMP4B, CHMP4C, CHN2, CHORDC1, CHP1, CHPT1, CHRAC1, CHRDL1, CHRDL2, CHST10, CHSY1, CHTF8, CIAO2A, CIB1, CIDEA, CIP2A, CIRBP, CISH, CKAP2, CKAP4, CKAP5, CKB, CKLF, CKS1B, CKS2, CLBA1, CLCA1, CLCA2, CLDN1, CLDN3, CLIC4, CLIP2, CLMP, CLOCK, CLU, CMBL, CMIP, CMKLR1, CMKLR2, CMPK2, CMTM7, CMTR1, CNDP2, CNOT1, CNOT6, CNOT7, CNP, CNTRL, COL17A1, COL18A1, COL21A1, COL4A2, COL6A1, COL6A2, COL6A3, COL9A3, COMMD10, COMMD5, COMMD8, COPS2, COPS5, COQ6, COQ8A, COX5A, COXFA4, CPA6, CPM, CPSF4, CPSF6, CPT1A, CR2, CREB3, CREG1, CREM, CRIM1, CRISPLD2, CRLF3, CRMP1, CROT, CRTAP, CRY1, CSE1L, CSF1R, CSF2RA, CSF2RB, CSF3, CSF3R, CSK, CSNK1G1, CSNK2B, CSRNP1, CST7, CSTA, CTDP1, CTLA4, CTNND1, CTPS1, CTSA, CTSB, CTSC, CTSD, CTSH, CTSK, CTSL, CTSO, CTSS, CTTN, CUL3, CX3CL1, CXADR, CXCL12, CXCL13, CXCL14, CXCL6, CXCL8, CXCR4, CYB561A3, CYB5B, CYB5R3, CYFIP1, CYFIP2, CYP2D6, CYP46A1, CYTH1, CYTH4, CYTIP, CZIB, DACT1, DALRD3, DBF4, DCAF13, DCAF6, DCBLD1, DCBLD2, DCK, DCLK1, DCN, DCP2, DCPH1, DDT, DDX19B, DDX21, DDX60, DEK, DENND2B, DENND5B, DEPDC1, DEPDC1B, DES, DGCR8, DGKD, DHCR24, DHFR, DHODH, DHX15, DHX33, DHX40, DHX58, DIAPH3, DIDO1, DIMT1, DIO2, DIO3, DKK3, DLC1, DLD, DLG1, DLGAP5, DLL1, DMBT1, DNA2, DNAJB4, DNAJC13, DNAJC18, DNAJC9, DNASE1L3, DNMT1, DNMT3A, DOCK2, DOCK8, DOK3, DPEP2, DPH7, DPM2, DPP4, DPY19L4, DPYSL2, DPYSL3, DPYSL4, DRAM1, DRG1, DSCAM, DSCC1, DSE, DSN1, DSP, DTD2, DTL, DTWD1, DTX2, DTX3, DTX3L, DTYMK, DUS4L, DUSP1, DUSP10, DUSP12, DUSP16, DUSP5, DUSP6, DUSP7, DUT, DYNC1H1, DYNLL2, E2F1, E2F4, E2F5, E2F7, E2F8, EAF2, EBAG9, EBF1, EBNA1BP2, ECHDC3, ECT2, EDARADD, EDC3, EDEM1, EDEM2, EDNRA, EDNRB, EED, EEF1B2, EEPD1, EFHD1, EFTUD2, EGLN1, EGR1, EHBP1, EHD3, EHD4, EHMT1, EIF1B, EIF2AK2, EIF2AK4, EIF2B3, EIF2S3, EIF3B, EIF3F, EIF3H, EIF3L, EIF3M, EIF4E3, ELF3, ELL, ELMO1, ELOA, ELOVL1, ELOVL6, EMB, EME1, EMP1, ENAH, ENDOV, ENO2, ENPP2, ENPP3, ENTPD8, ENY2, EPAS1, EPB41L3, EPB41L4B, EPCAM, EPHA3, EPHB3, EPHX4, EPN2, EPS15, EPS8, EPS8L2, EPSTI1, ERAP1, ERCC4, ERCC6, ERH, ERMARD, ERMP1, ERO1A, ERO1B, ESCO2, ESPL1, ESRP2, ETAA1, ETS1, ETV4, ETV6, ETV7, EVI2A, EVL, EXOC3, EXOC3L1, EXOC6, EXOSC2, EXOSC3, EXT1, EZH2, EZR, F10, F13A1, F2RL1, F2RL2, F3, FAAP24, FABP3, FABP5, FABP7, FAM114A2, FAM162A, FAM20A, FAM20B, FAM20C, FAM241A, FAM3B, FAM3C, FAM3D, FAM53A, FAM76B, FANCA, FANCB, FANCC, FANCL, FARSB, FAS, FBLN1, FBLN2, FBXO39, FBXO7, FBXO9, FCER1G, FCGBP, FDFT1, FDPS, FEN1, FERMT1, FERMT2, FGD3, FGD4, FGF7, FGFBP1, FGFR1OP2, FGFR2, FGFR3, FGG, FHOD1, FIGNL1, FIRRM, FKBP1A, FKBP3, FKBP5, FKBP9, FLCN, FLI1, FLNB, FLT4, FMN1, FMR1, FN1, FNBP1L, FNDC3A, FOXF2, FOXG1, FOXM1, FOXO1, FOXO3, FOXP2, FRG1, FRMD4B, FRY, FRYL, FUBP1, FUNDC1, FUT8, FYB1, FZD1, G0S2, G2E3, G3BP1, G6PC2, GABPB2, GABRA5, GADD45B, GADD45G, GAK, GAL3ST2, GALNS, GALNT17, GAR1, GARNL3, GASK1B, GATA3, GATD1, GBP6, GCAT, GCH1, GCLC, GCSH, GDA, GDI2, GDPD2, GDPD4, GEM, GFRA1, GGA1, GGA2, GGCT, GGT1, GGT5, GID8, GIMAP1, GIMAP7, GINM1, GINS1, GIT2, GJA1, GJB6, GJC2, GLCCI1, GLE1, GLIPR1, GLIPR2, GLRX, GLRX2, GLUL, GMIP, GMNN, GMPR, GMPS, GNA11, GNA12, GNG11, GNG12, GNG4, GNL3, GNPAT, GNPDA1, GNPTAB, GNS, GOT1, GPATCH11, GPC1, GPR137B, GPR160, GPR171, GPR174, GPR18, GPR183, GPR35, GPSM2, GPT2, GPX2, GPX8, GRAMD1B, GRAP2, GRB2, GREM1, GRK3, GSDMA, GSN, GSR, GSTA1, GSTT1, GTF3C6, GTSE1, GULP1, GUSB, GZMA, H1-2, H2AC20, H2AZ1, H2AZ2, HABP4, HACD3, HACD4, HAS2, HASPIN, HAT1, HAUS1, HAUS2, HAUS3, HAUS6, HAVCR1, HBEGF, HCCS, HDAC2, HDAC4, HDAC9, HDGF, HDIP1, HDLBP, HEBP1, HELLS, HEMK2, HEPH, HERC4, HERC5, HERPUD2, HHIPL1, HIBCH, HIF1A, HINT1, HIPK2, HIVEP2, HK2, HMCES, HMG20A, HMGB1, HMGB2, HMGCR, HMGN1, HMGN2, HMGN3, HMGN5, HMMR, HMOX1, HMOX2, HNRNPA0, HNRNPA2B1, HNRNPA3, HNRNPAB, HNRNPD, HNRNPH3, HNRNPK, HNRNPM, HP1BP3, HPCAL1, HPGD, HPSE, HPX, HRAS, HS1BP3, HS3ST1, HS6ST1, HSBP1L1, HSCB, HSP90AB1, HSP90B1, HSPA12A, HSPA14, HSPA2, HSPA5, HSPB1, HTR7, HTRA1, HTRA3, HVCN1, IARS1, ICOSLG, ID1, ID4, IDH1, IDH3G, IDI1, IFFO2, IFI35, IFIH1, IFIT5, IFITM1, IFITM3, IFITM5, IFNAR1, IFNAR2, IFNB1, IFNG, IFNGR2, IFNL3, IFRD1, IFT20, IFT52, IGF1R, IGF2BP2, IGLL1, IGSF6, IKBIP, IKZF1, IKZF3, IL10RA, IL10RB, IL13RA1, IL13RA2, IL15, IL16, IL18, IL18R1, IL1B, IL1R1, IL1R2, IL1RAP, IL20RA, IL22, IL22RA1, IL22RA2, IL33R, IL4I1, IL6, IL7R, IMPA1, IMPDH2, INCENP, INF2, ING2, INIP, INPP4A, INPP5A, INSIG1, INTS11, IP6K2, IP6K3, IPO11, IPO5, IQGAP2, IRAG2, IRF1, IRF2, IRF2BP2, IRF2BPL, IRF4, IRF6, IRF7, IRF8, ISLR, ITGAV, ITGB1, ITGB3, ITGB3BP, ITGB5, ITM2B, ITPA, ITPK1, ITSN1, ITSN2, JAK2, JAM2, JCHAIN, JPH1, JPH3, JPT1, JUN, KALRN, KAT2A, KAT2B, KATNA1, KCNA2, KCNJ16, KCNJ2, KCNJ5, KCNK1, KCNK5, KCNMB1, KCNT2, KDM3A, KDM8, KHDRBS1, KIAA0040, KIAA0319L, KIAA0753, KIAA0930, KIAA1549, KIF11, KIF14, KIF15, KIF18A, KIF20A, KIF20B, KIF23, KIF2C, KIF4A, KIF9, KIFC1, KLC1, KLF10, KLF12, KLF13, KLF15, KLF5, KLF6, KLHL14, KLHL18, KLHL5, KLHL6, KLHL7, KMT5A, KNL1, KNSTRN, KNTC1, KPNA2, KPNB1, KRT19, KRT5, LAMB3, LAMC1, LAMP1, LAMP2, LAP3, LAPTM4A, LARP4B, LARP7, LARS1, LBR, LCAT, LCP2, LDHA, LEAP2, LEMD2, LEPROT, LGALS1, LGALS3, LGALSL, LGMN, LGTN, LHFPL5, LHFPL6, LIFR, LIG4, LIMA1, LIMD1, LIMD2, LIN9, LIPA, LIPG, LIPI, LITAF, LMBR1, LMNB1, LMO2, LMO4, LMO7, LOX, LOXL1, LPAR6, LPCAT2, LRBA, LRPPRC, LRRC15, LRRC17, LRRC28, LRRC32, LRRC39, LRRC40, LRRC8A, LRRC8B, LRRC8D, LSM11, LSM3, LSM6, LSM7, LSM8, LSS, LUC7L3, LURAP1L, LY6E, LY75, LY86, LY96, LYG2, LYRM7, MAD2L1, MADCAM1, MAFF, MAOA, MAP1LC3A, MAP2, MAP2K5, MAP3K8, MAP4K4, MARCHF5, MARCKS, MARCO, MARK1, MAST2, MAST3, MATR3, MBD3, MBNL2, MCF2L, MCFD2, MCL1, MCM2, MCM3, MCM4, MCM5, MCM6, MCM9, MCMBP, MCPH1, MDK, MECOM, MECR, MED18, MED27, MED31, MEF2C, MEFV, MELK, MERTK, METAP1, METAP2, METRNL, METTL14, METTL16, METTL23, METTL24, METTL9, MFSD11, MFSD12, MGAT3, MGLL, MGME1, MGMT, MGP, MGST1, MIB2, MICALL1, MID1, MIF, MINDY2, MINDY3, MIS12, MIS18BP1, MITD1, MITF, MKI67, MKKS, MKLN1, MLLT6, MMAB, MME, MMP1, MMP13, MMP15, MMP2, MMP3, MMP7, MMP9, MMS19, MND1, MORF4L1, MOV10, MPC1, MPEG1, MPL, MPP1, MPZL2, MRAS, MRE11, MRPL17, MRPL32, MRPL35, MRPL37, MRPL39, MRPL40, MRPL48, MRPL50, MRPL57, MRPS10, MRPS16, MRPS18C, MRPS21, MRPS22, MRPS27, MRPS30, MRPS31, MRPS6, MRPS9, MRTO4, MS4A15, MSH2, MSH4, MSH6, MSMO1, MST1, MST1R, MSX2, MT2A, MT3, MTAP, MTF2, MTFR2, MTHFD1, MTMR1, MTMR12, MTMR8, MTR, MTREX, MTRF1L, MTSS1, MUC13, MUC16, MUC2, MVB12B, MX1, MXD1, MXD3, MXD4, MXI1, MXRA5, MXRA8, MYBL1, MYBL2, MYBPC1, MYCBP, MYCT1, MYD88, MYL4, MYO1B, MYO1C, MYO1F, MYO1G, MYO9A, MYOF, MZB1, MZT1, N4BP2, NAA16, NAA35, NAA50, NAAA, NACA, NACC2, NAE1, NAGA, NAMPT, NANP, NAP1L4, NAPEPLD, NARF, NASP, NAT2, NAV3, NBN, NCAPD2, NCAPD3, NCAPG, NCAPG2, NCAPH, NCBP1, NCF2, NCOA2, NCOA7, NCOR2, NDC1, NDC80, NDE1, NDFIP1, NDFIP2, NDNF, NDRG1, NDUFA10, NDUFA11, NDUFA6, NDUFA7, NDUFAF4, NDUFAF6, NDUFB2, NDUFV2, NEIL1, NEK2, NEK6, NELFA, NELFCD, NET1, NEURL1, NEUROD6, NEXN, NF1, NFAM1, NFATC3, NFE2L2, NFIA, NFIB, NFIL3, NFKBIA, NFKBIE, NFKBIZ, NFRKB, NHERF1, NHP2, NIBAN1, NIBAN2, NID2, NINJ1, NIPSNAP2, NKTR, NLK, NMI, NMRAL1, NMRK2, NNT, NOB1, NOCT, NOD1, NOL10, NOL11, NOL8, NOL9, NONO, NOP58, NOS2, NOX1, NPC1, NPC2, NPL, NPM1, NPM3, NQO1, NR1D2, NR1H3, NR2F2, NR3C1, NR4A2, NR4A3, NREP, NRG1, NRG4, NRP1, NRP2, NSA2, NSDHL, NSMAF, NSMCE1, NSUN2, NT5C3A, NT5C3B, NT5DC1, NTAQ1, NUAK1, NUCKS1, NUDCD1, NUDT1, NUDT16L1, NUF2, NUFIP2, NUGGC, NUMB, NUP107, NUP155, NUP205, NUP210, NUP35, NUP37, NUP42, NUP43, NUP58, NUP62, NUP85, NUP93, NUSAP1, NUTF2, NXT2, OARD1, OASL, ODF2, ODR4, OGFR, OIP5, OLFML1, OLFML2B, OLFML3, ORAI1, ORC1, ORC2, ORC4, ORC6, ORMDL1, ORMDL3, OSBPL3, OSBPL5, OSGIN1, OSMR, OSTM1, OTUD4, OTUD6B, OXCT1, P2RX5, P2RX7, P2RY1, P2RY10, P4HA1, PA2G4, PABIR1, PABIR2, PACS2, PAG1, PAICS, PALD1, PANX1, PARK7, PARL, PARN, PARP1, PARP12, PARP14, PARP9, PARVB, PARVG, PAX3, PAXIP1, PBDC1, PBK, PBRM1, PBX3, PCDH19, PCDHGA2, PCID2, PCM1, PCNA, PCSK2, PCYOX1, PDCD1LG2, PDE3B, PDE4B, PDE6D, PDGFA, PDGFD, PDGFRA, PDGFRB, PDHA1, PDIA3, PDK3, PDK4, PDLIM4, PDLIM5, PDXK, PEBP1, PECAM1, PELI1, PELO, PEX1, PEX10, PFDN4, PFKFB3, PFKFB4, PFKP, PGF, PGM1, PGS1, PHACTR2, PHAX, PHF11, PHF2, PHF21A, PHF5A, PHLDA2, PHLPP1, PI16, PI3, PID1, PIGR, PIK3AP1, PIK3CD, PIK3CG, PIM3, PIN4, PIP5K1B, PKD2, PKIG, PLA2G12A, PLA2G15, PLA2G4A, PLA2G5, PLA2G6, PLA2R1, PLAC8, PLAU, PLCG2, PLCL2, PLD1, PLD4, PLEKHA2, PLEKHA5, PLET1, PLIN2, PLK1, PLK2, PLK4, PLOD1, PLOD2, PLPP1, PLPP3, PLSCR1, PLXNA1, PM20D2, PML, PMP22, PMS1, PMS2, PNN, POC1A, POC1B, POC5, PODXL, POFUT3, POLD3, POLE2, POLE3, POLG2, POLL, POLR3E, POLR3F, POMK, POP4, POP5, POPDC1, POPDC3, POR, POSTN, POU2AF1, POU2F1, PPA1, PPAT, PPDPF, PPIC, PPIF, PPIG, PPIH, PPIL1, PPIP5K2, PPL, PPM1J, PPP1R9B, PPP6R2, PPT1, PPWD1, PRAM1, PRC1, PRCP, PRDM1, PRDX6, PRELP, PREP, PRICKLE1, PRKAG2, PRKCB, PRKCD, PRKD3, PRNP, PROK2, PROM1, PROS1, PRP4K, PRPSAP2, PRR11, PRR5, PRRX1, PRXL2A, PSAP, PSD3, PSIP1, PSMD10, PSMD9, PSME3, PSTPIP2, PTAFR, PTBP3, PTCD3, PTCHD3, PTER, PTGER4, PTGES, PTGES2, PTGFRN, PTGS2, PTMS, PTP4A3, PTPN12, PTPN13, PTPN3, PTPN7, PTPN9, PTPRJ, PTTG1, PTX3, PXK, PXMP4, PXN, QKI, QTMAN, R3HCC1, R3HDM1, RAB12, RAB1A, RAB20, RAB33B, RAB39B, RAB40B, RAB8A, RABGAP1L, RABGGTB, RAC1, RAC2, RACGAP1, RACK1, RAD1, RAD21, RAD51, RAD54B, RAD54L, RAG2, RALGDS, RALGPS2, RAMAC, RAN, RANBP1, RAP1GDS1, RAPGEF5, RAPGEF6, RARB, RASA3, RASAL1, RASD1, RASGEF1A, RASGEF1B, RASGRP3, RB1CC1, RBBP4, RBBP7, RBL1, RBM24, RBM34, RBM38, RBM43, RBM47, RBMS1, RBMX, RCBTB1, RCL1, RCOR3, RDH14, RDX, RECQL, RETSAT, RFC1, RFC2, RFC3, RFC4, RFC5, RFFL, RFLNB, RFTN1, RFTN2, RFX7, RGCC, RGS1, RGS18, RGS2, RGS20, RGS4, RHOB, RHOC, RHOF, RHOJ, RHOQ, RHOU, RIF1, RIN2, RIN3, RIOK2, RIPK1, RIPK2, RLBP1, RMDN1, RMI1, RMI2, RNASEH2B, RNASET2, RND3, RNF114, RNF128, RNF19B, RNF213, RNF32, RNF7, RNH1, RNLS, RNPS1, ROS1, RP9, RPA1, RPA2, RPF2, RPL10A, RPL12, RPL13, RPL14, RPL15, RPL17, RPL21, RPL22, RPL22L1, RPL23, RPL24, RPL27A, RPL29, RPL30, RPL35A, RPL36, RPL4, RPL5, RPL7A, RPLP0, RPLP1, RPLP2, RPS12, RPS14, RPS15, RPS17, RPS2, RPS25, RPS28, RPS3, RPS6KA1, RPS6KA6, RPS6KL1, RPS7, RPS8, RPSA, RRAGC, RRAGD, RREB1, RRM1, RRM2, RSAD2, RTN4IP1, RUFY1, RUVBL1, RWDD1, RWDD4, S100A11, S100A6, S100A9, SACK1D, SAMD11, SAMD4A, SAMD9L, SAMHD1, SAP30, SARAF, SASH1, SASH3, SAT1, SAXO6, SBNO2, SCAF11, SCARF1, SCCPDH, SCG2, SCG5, SCIN, SCNN1A, SCPEP1, SDC1, SDC2, SDC4, SDCBP, SDHB, SDHD, SEC14L1, SEC22A, SEC24D, SEC61B, SELE, SELENBP1, SELENOP, SELP, SEMA3F, SEMA6D, SEMA7A, SEPHS1, SEPTIN10, SEPTIN2, SEPTIN5, SEPTIN6, SERF2, SERHL2, SERINC2, SERINC3, SERINC5, SERPINB2, SERPINE2, SERPINF1, SERPING1, SERPINH1, SESTD1, SET, SF3A1, SF3B3, SFPQ, SFRP1, SFRP2, SFTPA2, SFXN1, SFXN3, SGK1, SGMS1, SGO1, SGSH, SH2B3, SH2D1B, SH2D4A, SH3KBP1, SHCBP1, SHISA5, SIAH2, SIK2, SIKE1, SIN3B, SINHCAF, SIX4, SKA2, SKA3, SKIC8, SKP2, SLA, SLC12A2, SLC16A3, SLC1A6, SLC20A2, SLC23A1, SLC25A16, SLC25A17, SLC25A29, SLC25A32, SLC25A39, SLC25A5, SLC2A1, SLC2A3, SLC2A6, SLC2A9, SLC31A1, SLC31A2, SLC38A2, SLC39A11, SLC40A1, SLC41A1, SLC46A1, SLC47A1, SLC4A7, SLC5A1, SLC66A1, SLC66A2, SLC68A1, SLC6A6, SLC71A1, SLC7A3, SLC8B1, SLC9A5, SLCO4A1, SLCO4C1, SLF1, SLITRK2, SLU7, SLX4, SMAD6, SMAP1, SMARCA1, SMARCA2, SMARCA5, SMARCAD1, SMARCAL1, SMARCE1, SMC2, SMC3, SMC4, SMCHD1, SMIM14, SMIM19, SMIM8, SMN1, SMPD1, SMS, SNAP91, SNAPC5, SNCAIP, SNRNP40, SNRPA1, SNRPB, SNRPD3, SNRPE, SNRPG, SNTB1, SNU13, SNX10, SNX18, SNX33, SNX7, SOCS1, SOCS3, SOCS5, SOD3, SON, SOWAHC, SOX18, SOX7, SOX9, SP3, SP4, SPAM1, SPARC, SPATS2L, SPDL1, SPHK1, SPINK2, SPINT1, SPNS3, SPON2, SPP1, SPPL2A, SPRED1, SPTBN5, SQLE, SQSTM1, SRBD1, SREK1IP1, SRGAP1, SRGAP2, SRGN, SRM, SRP19, SRPK1, SRPRB, SRRM1, SRSF10, SRSF3, SRSF6, SRSF7, SSB, SSBP3, SSRP1, ST14, ST3GAL5, ST3GAL6, ST8SIA4, STAG2, STAMBPL1, STARD13, STARD3NL, STARD4, STAT1, STAT3, STAT5B, STEAP3, STEAP4, STING1, STK10, STK17A, STMN1, STOM, STOML1, STRADA, STRBP, STT3B, STX7, STYK1, SUB1, SUCLG1, SULF1, SULT1B1, SULT1E1, SUMO3, SUPT4H1, SUPV3L1, SUSD1, SUZ12, SVIL, SYCP3, SYK, SYNE2, SYNGR2, SYNGR3, SYT11, TAAR1, TACC1, TAF1B, TAF2, TAF8, TAGAP, TAGLN2, TAMM41, TANC1, TANGO2, TAP1, TAP2, TAPBP, TASL, TASP1, TAX1BP1, TAX1BP3, TBC1D1, TBC1D4, TBC1D9B, TBCA, TBL1X, TC2N, TCEA1, TCEA2, TCF12, TCF21, TCIM, TCIRG1, TCOF1, TCP1, TEAD4, TEC, TECPR2, TEDC1, TENT5A, TENT5C, TERF1, TET2, TF, TFAM, TFDP1, TFDP2, TFPI, TFPI2, TGFB2, TGFBI, TGM2, TGM4, TGOLN2, THAP5, THBS1, THEMIS2, THG1L, THRB, THUMPD2, THYN1, TIAL1, TICRR, TIGAR, TIMD4, TIMM13, TIMM21, TIMP2, TIMP3, TIMP4, TIPARP, TIPE1, TJP2, TK1, TK2, TKFC, TLK1, TLL2, TLR1, TLR2, TLR3, TLR4, TLR7, TM4SF19, TM7SF3, TMA16, TMBIM1, TMBIM4, TMC6, TMEM100, TMEM119, TMEM120B, TMEM131, TMEM138, TMEM175, TMEM177, TMEM184B, TMEM229B, TMEM258, TMEM263, TMEM268, TMEM37, TMEM43, TMEM50B, TMEM52, TMEM59, TMEM61, TMEM64, TMEM68, TMEM97, TMPO, TMT1A, TMX3, TNFAIP2, TNFAIP3, TNFAIP6, TNFRSF11A, TNFRSF11B, TNFRSF1A, TNFRSF1B, TNFRSF21, TNFRSF4, TNFRSF6B, TNFSF10, TNFSF13B, TNFSF15, TNIP1, TNIP2, TNIP3, TNK2, TNS1, TNXB, TOM1L1, TOMM5, TOP2A, TOR1B, TOR4A, TP53BP1, TPD52, TPH1, TPP2, TPST1, TPST2, TPX2, TRA, TRA2B, TRAF3, TRAF3IP2, TRAF3IP3, TRAF5, TRAFD1, TRAIP, TRANK1, TRAP1, TRAPPC13, TRIM14, TRIM25, TRIM39, TRIM59, TRIO, TRMT2A, TRPA1, TRPV2, TRRAP, TSN, TSPAN1, TSPAN13, TSPAN6, TSPAN8, TSPO, TSSC4, TTC27, TTC3, TTC32, TTF2, TTK, TTLL5, TTLL9, TUBA1C, TUBB, TUBB2B, TUBB6, TUBD1, TUT4, TWIST1, TXNDC5, TXNL4A, TXNRD2, TXNRD3, TYMS, U2AF1, UBE2T, UBE2V1, UCHL5, UFD1, UFM1, UGCG, UGT2A1, UGT8, UHRF1, UNC5C, UNG, UPP1, UQCR11, USP1, USP15, USP18, USP25, USP7, UTP15, UTP18, UTP6, UVRAG, UXS1, VAPA, VASH1, VCAM1, VCAN, VCL, VDAC1, VDAC3, VEPH1, VGLL4, VILL, VIM, VLDLR, VMP1, VNN2, VOPP1, VPREB3, VPS13A, VPS29, VPS33B, VPS35L, VPS41, VRK1, VTN, VWA1, WASL, WDFY1, WDFY2, WDFY4, WDR12, WDR36, WDR45B, WDR5, WDR75, WDR76, WDR77, WDR82, WDR86, WEE1, WFDC1, WLS, WSB2, WWC3, XCL1, XPA, XPO1, XPO4, XPR1, XRCC2, XRCC3, XRCC5, XRCC6, YAP1, YBX1, YRDC, YWHAH, ZBTB1, ZBTB10, ZBTB16, ZBTB2, ZBTB20, ZBTB38, ZC3H12A, ZC3H13, ZC3H15, ZC3H7A, ZC3H7B, ZC3HAV1, ZCCHC24, ZCCHC7, ZDHHC14, ZDHHC20, ZEB2, ZHX1, ZIK1, ZMYM2, ZMYND19, ZMYND8, ZNF292, ZNF593, ZNF706, ZNFX1, ZNRF2, ZRANB2, ZUP1

Column: JVI.02828-14_zjv999090080sd3.xls-Spleen-Unnamed_5
Caption: Supplemental material
Genes (996): ABCA3, ABCB1, ABCB10, ABCC8, ABCC9, ABHD12, ABLIM3, ACOD1, ACSBG2, ACTA1, ADAM20, ADAMTS7, ADAP2, ADAR, ADM, ADSL, ADSS1, ADSS2, AGA, AKAP12, AKAP13, AKAP9, AKR1B10, AKR1D1, ALDH2, ALDH7A1, ALG2, ALOX5, ALOX5AP, AMIGO2, AMN1, AMY1A, ANG, ANGPT1, ANGPT2, ANK2, ANKH, ANKRD17, ANKRD9, ANXA2, AOAH, AP3D1, AP3S2, APAF1, ARB2A, ARF4, ARHGAP12, ARHGAP24, ARHGAP6, ARHGEF18, ARHGEF9, ARIH2, ARL4C, ARL6IP1, ARSK, ART1, ASPG, ASS1, ATF3, ATIC, ATP10A, ATP1B4, ATP6V0D2, ATP6V1A, ATP6V1C2, ATP6V1E1, ATP6V1G3, ATP7A, ATP8A1, B3GALT2, B3GNT5, BACH1, BATF3, BBX, BCAP29, BCAS1, BCHE, BCL11A, BCL2A1, BCL2L1, BCL2L14, BCL2L15, BCL6, BCO1, BFAR, BID, BIRC2, BLTP1, BLVRA, BMERB1, BMP7, BMPR1A, BMPR2, BPI, BPNT1, BST1, C19orf12, C1QA, C1QB, C1QC, C1QTNF2, C1R, C1S, C1orf116, C3AR1, C3orf52, C6orf62, CA8, CACHD1, CACNA1C, CACNA2D1, CADM3, CALCOCO2, CALHM6, CAMK2D, CAMKK2, CAMP, CAP1, CAPN2, CAPRIN2, CARHSP1, CARS1, CASP1, CAT, CAV2, CCBE1, CCDC134, CCDC167, CCDC50, CCDC85A, CCL1, CCL19, CCL20, CCL5, CCN1, CCNJ, CCR6, CCR7, CD1D, CD200R1, CD274, CD36, CD38, CD40, CD7, CD79B, CD86, CD9, CDC26, CDH11, CDH8, CDK14, CDK19, CDK2AP1, CDR2, CEBPB, CEBPE, CELF2, CENPH, CERT1, CETN3, CETP, CFH, CFLAR, CGAS, CH25H, CHD9, CHMP1B, CHMP2A, CHST15, CIB1, CITED4, CKB, CLCN7, CLDN5, CLEC17A, CLEC3B, CLIC2, CMBL, CMPK2, CMTR1, CNMD, CNP, COL12A1, COL14A1, COL1A2, COL21A1, COL24A1, COL5A1, COL8A1, COL9A3, COLEC10, COLEC12, CPEB4, CPNE8, CPQ, CPT1A, CPXM2, CREB3, CREM, CRISPLD1, CRLF2, CROT, CRTAM, CRYL1, CSF2RA, CSF2RB, CSF3R, CSGALNACT2, CSNK1E, CSNK2B, CSRNP1, CTBP2, CTNNA2, CTNNAL1, CTSB, CTSC, CTSD, CTSO, CTSS, CXADR, CXCL12, CXCL13, CXCR4, CYBB, CYFIP2, CYP2D6, CYP2R1, DAB1, DACH1, DALRD3, DCBLD1, DCLK1, DCTN3, DDT, DDX60, DEDD, DENND1B, DENND2A, DEPTOR, DHFR, DHX58, DIO2, DIO3, DLG1, DLL1, DMBT1, DMD, DNAAF9, DNAJB11, DNAJB12, DNAJC13, DNASE1L3, DOK3, DPEP2, DPY19L4, DRAM1, DST, DSTN, DTX3, DTX3L, DUS2, DUSP1, DUSP5, DYRK2, E4F1, EAF2, EBF1, ECHDC3, EDARADD, EDNRB, EFNB2, EGFL7, EGFR, EGR1, EHBP1, EHD4, EIF2AK1, EIF2AK2, ELL, ELMO3, ELOA, ELOVL1, EMB, ENDOV, ENPP2, ENPP3, ENTPD8, EOGT, EPAS1, EPB41L4B, EPC1, EPM2A, EPRS1, EPSTI1, ERAP1, ERMP1, ETNK1, ETV1, ETV6, ETV7, F10, F13A1, F3, FABP3, FABP5, FABP7, FAIM2, FAM13B, FAM162A, FAM167A, FAM174A, FAM53A, FAM89A, FANCA, FANCL, FBH1, FBLN5, FBP1, FBXL7, FCER1G, FERMT1, FGFR1, FGFR2, FGL2, FHL2, FIBIN, FICD, FILIP1L, FLNB, FLT3, FMR1, FN1, FNIP1, FOXG1, FOXP2, FSHR, FST, FZD4, FZD8, GADD45B, GADD45G, GAK, GBP6, GCH1, GCSH, GDA, GDPD4, GGA2, GGT5, GIMAP1, GIMAP5, GJC2, GLCCI1, GLIPR1, GLIS2, GMNN, GNA12, GNA13, GNAI1, GNB4, GNG10, GNS, GOPC, GPBP1L1, GPD1, GPR137B, GPR171, GPR18, GPR183, GPR35, GPX3, GPX4, GRAP, GRB10, GRP, GSDMA, GSTA1, GSTA4, GSTO1, GSTT1, GUCY1A1, GULP1, GZMA, GZMM, H2AZ2, HABP4, HACD4, HAUS6, HAVCR1, HAVCR2, HBB, HDAC9, HEBP1, HECA, HEMK2, HERC5, HLF, HMGCR, HMGN3, HMOX1, HMOX2, HOMER3, HPGD, HPS5, HPX, HRAS, HS3ST1, HSD17B4, HSDL2, HSP90B1, HSPA2, HTR1D, HTR7, HTRA3, HVCN1, ICOSLG, IFFO2, IFI35, IFIH1, IFIT5, IFITM5, IFNAR1, IFNAR2, IFNB1, IFNG, IFNL3, IGDCC4, IGF1R, IGF2BP3, IGLL1, IL10RA, IL13RA2, IL17RA, IL17REL, IL18, IL18R1, IL1B, IL1R2, IL1RAP, IL20RA, IL21R, IL22RA2, IL2RA, IL2RB, IL4I1, IL6, IMMP1L, INCENP, INIP, IQGAP2, IRF1, IRF2, IRF2BP2, IRF7, ISLR, ITGA1, ITM2C, ITPK1, JAK2, JCAD, JUN, KAT2A, KBTBD8, KCNC1, KCNJ2, KCNMA1, KCNMB1, KCNMB2, KIAA1143, KIF5C, KIT, KLC1, KLF9, LAMP1, LAMP3, LAP3, LCAT, LCP1, LDB2, LECT2, LGALS1, LGALS2, LGALS3, LGMN, LGR5, LHFPL6, LIPA, LIPG, LIPI, LITAF, LPAR6, LPIN2, LRATD2, LRFN5, LRRC39, LRRC51, LUM, LY6E, LY75, LY96, LYG2, LYZ, MADCAM1, MADD, MAN2A1, MAP3K14, MARCKS, MARCKSL1, MATN2, MBNL3, MCF2L, MCL1, MDK, ME1, MECR, MFSD11, MGAT5, MGST2, MICALL1, MIMS2, MINDY3, MITD1, MKLN1, MLLT1, MMP1, MMP13, MMP2, MMP7, MMP9, MMRN2, MND1, MOCS2, MORC3, MOV10, MPEG1, MPZL2, MRPL17, MRPL50, MRPS30, MSN, MSRA, MST1, MT2A, MTAP, MTMR8, MTR, MTUS1, MX1, MXD1, MXI1, MXRA8, MYD88, MYL4, MYO10, MYO1B, MYO9B, N4BP2, NAA35, NAA50, NACA, NACC2, NAMPT, NANP, NARF, NBN, NCAM1, NCF2, NCF4, NCKAP1, NCLN, NCOA3, NCOA7, NEFH, NEK6, NEK7, NELL2, NET1, NEURL1, NFE2L2, NFIB, NFIL3, NIBAN1, NIF3L1, NINJ1, NKTR, NMI, NMU, NOAZFP, NOD1, NOS2, NOTCH2, NPM3, NPNT, NR4A2, NR4A3, NREP, NRXN1, NSA2, NSMAF, NT5C1B, NT5C3B, NT5DC1, NTRK2, NUGGC, OASL, OGFR, OGN, OLFM1, OLFML1, OLFML2B, OSBPL10, OSBPL11, OSGIN1, OSTM1, OTUD4, OXCT1, P2RX1, P2RX5, P2RX7, P2RY8, P4HA2, PAK3, PALD1, PAMR1, PARP12, PARP14, PARP9, PARVB, PASK, PCBD2, PCBP2, PCSK2, PCYOX1, PDCD1, PDCD4, PDE4B, PDGFRL, PDXK, PEBP1, PFKFB3, PFKP, PGAP1, PGGT1B, PGM5, PGS1, PHF11, PHF2, PI3, PID1, PIGA, PIM1, PIM3, PINLYP, PITPNC1, PLA2G4A, PLA2G5, PLA2G6, PLA2R1, PLCXD2, PLD4, PLEK, PLEKHO1, PLK3, PLOD1, PLPP1, PLSCR1, PLXNC1, PMEPA1, PML, POLR2B, PPFIBP1, PPIC, PPM1E, PPM1J, PPP3CA, PPT1, PRAM1, PRKCH, PROKR2, PRPSAP1, PRR14L, PRSS23, PSAP, PSAT1, PSMD10, PSTPIP2, PTAFR, PTDSS1, PTER, PTN, PTP4A1, PTPN2, PTPN5, PTPRG, PTPRZ1, PTTG1, PTTG1IP, PTX3, PURG, PXDN, PXK, PYGB, QTGAL, RAB20, RALGDS, RALGPS2, RAMP2, RARB, RARRES2, RASD1, RASGEF1A, RASL10B, RBM24, RBM43, RBMS1, RCAN2, RCN1, RDH10, RDX, RECK, RELCH, RERGL, RESF1, REXO1, RFC2, RFC5, RGS1, RGS18, RGS5, RHOBTB1, RHOC, RHOU, RIDA, RIN3, RIOK2, RIPK1, RIPK2, RNASEH2B, RNF103, RNF19A, RNF19B, RNF213, RNFT1, ROBO2, RP9, RPL22L1, RSAD2, RTN4R, RWDD3, RXFP1, S100A6, S100A9, SALL1, SAMD12, SAMD9L, SAMHD1, SAMSN1, SARAF, SART3, SASH1, SBNO1, SBNO2, SBSPON, SCD5, SCUBE1, SDC2, SDC4, SDHD, SEC24B, SEC61A1, SELE, SEMA3D, SEMA5A, SEMA6D, SEMA7A, SEPTIN11, SEPTIN8, SERINC5, SERPINB1, SERPINF2, SERPING1, SERPINH1, SESN1, SFRP2, SFXN1, SH2D1A, SH2D1B, SH3PXD2A, SHISA2, SHISA5, SIPA1L1, SKIL, SLA, SLBP, SLC16A12, SLC16A7, SLC1A6, SLC22A1, SLC24A4, SLC25A12, SLC25A25, SLC25A29, SLC2A1, SLC2A12, SLC2A3, SLC2A6, SLC30A7, SLC35G2, SLC40A1, SLC44A1, SLC44A5, SLC66A1, SLC6A6, SLC7A3, SLC9A5, SLF1, SMARCD2, SMC2, SMCHD1, SMIM14, SMIM8, SMNDC1, SMOC2, SMPD1, SMPD3, SMURF1, SNAP91, SNX10, SNX9, SOCS1, SOCS3, SOD3, SOWAHC, SOX17, SOX7, SPATS2L, SPECC1, SPECC1L, SPHK1, SPI1, SPIN1, SPINK2, SPOPL, SPP1, SQSTM1, SRGAP2, SRPK1, SSPN, ST3GAL5, ST3GAL6, ST8SIA1, ST8SIA4, STARD13, STARD3NL, STAT1, STAT3, STAT5B, STIL, STING1, STK17A, STMN1, STOM, STOML1, STOX2, STT3A, STX12, STX7, SUCNR1, SULF2, SVEP1, SYK, SYT11, SYT8, TAAR1, TACC2, TAP1, TAP2, TAPBP, TASL, TAX1BP3, TBC1D2B, TBCA, TCEA2, TCF21, TCF7, TCIRG1, TCP11L2, TEK, TENT2, TENT5A, TESC, TGFBI, TGM2, THBS1, THEMIS2, TIFA, TIMD4, TIPE1, TKFC, TLL2, TLR3, TLR4, TLR7, TM4SF18, TM4SF19, TMC6, TMEM108, TMEM121, TMEM123, TMEM138, TMEM168, TMEM175, TMEM204, TMEM243, TMEM47, TMEM52, TMEM64, TMEM65, TMT1A, TMTC1, TMTC2, TNFAIP3, TNFRSF11A, TNFRSF1A, TNFRSF6B, TNFSF10, TNFSF15, TNIP2, TNIP3, TOLLIP, TOMM5, TOR1B, TP53INP1, TPH1, TPM1, TPPP, TRAF3IP3, TRAFD1, TRANK1, TRIB2, TRIM14, TRIM2, TRIM25, TRIM37, TRIM39, TSHZ3, TSPAN14, TSPAN7, TUBB2B, TUBB6, TUBD1, TUT4, TWSG1, TYMS, UAP1L1, UBASH3A, UBE3C, UNG, UPF2, USP16, USP18, USP25, USP32, UTS2B, UVRAG, VAPA, VAT1, VCAN, VDAC1, VEGFC, VMP1, VNN2, VOPP1, VPS54, VSTM4, VWA1, VWC2, WAC, WDFY1, WDFY2, WDFY4, WDR36, WT1, WWC3, XCL1, XCR1, YAP1, YEATS2, ZC3HAV1, ZDHHC20, ZFAND2A, ZMIZ1, ZNF462, ZNF488, ZNFX1

Column: zjv2469.pdf-8-Genea
Genes (13): AICDA, BLVRA, CARD9, CCL19, IFNB1, IFNG, IL13RA2, IL6, MMP9, MYBL1, SRFBP1, TNFRSF1B, XRCC3
